Paper: PMC4456805
Source: Rummagene, which extracts columns of genes from supplementary tables. Genes are given as human symbols even where the study used another organism, and not in the table's order.

Column: 12986_2015_Article_12.pdf-6-Human_ortholog
Genes (5): HBZ FABP3 VCP AHCY HSPA8

Column: 12986_2015_12_MOESM7_ESM.xlsx-ALL-Gene_Set_Seed
Genes (8): TRIM32 E2F3 E2F4 GRIA1 CTNNA1 GRID2 PLAU KLF12

Column: 12986_2015_12_MOESM6_ESM.xlsx-Sheet9-Human_ortholog
Genes (188): SNRNP40 ORC3 FNTB FRA10AC1 MRPL21 IPCEF1 EML6 POLE E2F3 ARID1A SIX5 CMPK2 MEAF6 FGF12 XAB2 DCHS1 ACOT7 INO80 KMT2A BECN1 TMEM169 VPS13D MAP3K10 PKNOX1 TNPO3 NR2F6 MTFP1 CEP85L BTAF1 EIF3E TMUB1 GNG8 HOXC12 PDIK1L ARHGAP10 MTRR MEIS2 EFNB1 PTPN6 LMNA RANBP9 PPP3CC GABARAP TAF5 MOXD1 FXR1 H1-5 EIF3M TWIST2 ALS2 CFAP97 CAVIN2 PTPRD NPRL2 GHDC NOTCH2 SYCP1 FRMD4B IL17RD MPHOSPH8 POLD1 CWC22 MYBBP1A H6PD IRAG1 C6orf89 TAF1 HSPA8 PPIA GUCY1B1 CCDC59 VLDLR ZMYM4 AXIN1 SDHAF4 ISM1 HK2 SMG8 ADCY2 DNMT3B RFC5 FABP3 CHD4 CKMT1A TMEM9 TMPO DSE GPC1 HOXC6 PIGL DOCK5 SLC25A16 BTF3 NXPH1 FMR1 CGRRF1 SMYD2 SAP130 SEMA5B YEATS4 CHD7 OXCT1 EMC6 RNF130 AHNAK SCGN RPA2 TUBA3E MIEF1 CCT8 FABP7 PCGF5 HDHD3 ASPH CDH23 TSN TRAF7 APEH DHDH PPCS GC PRKX E2F4 B2M ZNF687 SUMO3 GINS4 CDC50B DICER1 SLC38A7 CEP78 DCUN1D3 OMP PI15 PRKACB UBE2A RAP2C NCAPD3 TSR1 TRIM33 PPARGC1B MSH2 CELF2 DENND10 E2F7 CLIC1 CPOX RPIA DCP2 ERCC3 TERT ATP6V1B1 ITM2C VPS41 KIAA1549 TCF25 SLC5A5 GCDH PAXBP1 ZEB1 KDM3B SLC1A5 ABRACL ANP32B ACVR2B USP7 DNAJC5 RASGRP1 EDRF1 TPRA1 ZNF292 AASDHPPT FBXW11 CRK NFKB2 IMMT ZDHHC9 PPP1R8 FIRRM PALM2AKAP2 NTN1 NRM SLC49A4 CHRNA5 XPNPEP1 USP10 CDC37L1 TPM4
